Paper: PMC13685191
Gene lists read by software from the paper's tables and supplementary files (Rummagene). Names were converted to human gene symbols, whatever the organism studied; row order is not kept.

Column: 12974_2026_3976_MOESM3_ESM.xlsx-LRPairs_MMtoFib-pathway_name
Genes (16): EGF F11R FN1 HGF IGF1 IL1A KIT NAMPT PROS1 SEMA3F SIRPA SPP1 THBS1 TNFSF12 VEGFA VWF

Column: 12974_2026_3976_MOESM4_ESM.xlsx-All_databases_sig_lig_rec_cosmx-pathway_name; 12974_2026_3976_MOESM4_ESM.xlsx-all-significant-pathways-cosmx-pathway_name
Genes (23): AGT ALCAM APLNR APP CD6 CRH F11R FN1 IAPP LEP MAG NCAM1 NGF NPY PECAM1 PROS1 PSAP PTN RNASE2 SPP1 VEGFA VIP VTN

Column: 12974_2026_3976_MOESM5_ESM.xlsx-all-significant-ligand-receptor-ligand
Genes (206): ADM ADORA3 AGRN ANGPT1 ANGPT2 ANGPTL1 ANGPTL2 ANGPTL4 ANXA1 APOE APP BMP2 BMP4 BMP5 BMP6 BMP7 BMP8A BMP8B C1QL1 C1QL2 C3 C5 CADM1 CADM3 CD22 CD46 CD96 CD99 CDH12 CDH2 CDH4 CDH5 CLDN11 CNTN1 CNTN2 COL1A1 COL1A2 COL3A1 COL4A1 COL4A2 COL4A3 COL4A4 COL4A5 COL4A6 COL6A1 COL6A2 COL6A3 COL9A1 COL9A2 COL9A3 CSF1 CSPG4 CXCL12 DLL1 DLL3 EDN3 EFNA1 EFNA5 EFNB2 ENHO ENTPD1 F11R FGF1 FGF10 FGF2 FGF20 FLRT1 FLRT2 FLRT3 FN1 GAS6 GDF11 GJA1 GRN HGF HLA-DMA HLA-DMB HLA-DOA HLA-DPA1 HLA-DPB1 HLA-DQA1 HLA-DQB1 HLA-DRA HLA-DRB1 HLA-DRB5 HLA-E HLA-F HSPG2 ICAM1 ICAM2 IGF1 IL16 IL34 INHBA INHBB JAG1 JAM2 JAM3 KITLG LAIR1 LAMA1 LAMA2 LAMA4 LAMA5 LAMB1 LAMB2 LAMC1 LAMC3 LGALS9 LRFN5 LRRC4 LRRC4B LRRC4C MAG MIF MPZL1 NAMPT NCAM1 NECTIN1 NECTIN3 NEGR1 NFASC NGF NRG1 NRG2 NRG3 NRXN1 NRXN2 NRXN3 NTN1 NTN4 OCLN PCDHA10 PCDHA4 PCDHA5 PCDHA9 PCDHB12 PCDHB14 PCDHB16 PCDHB4 PCDHGA1 PCDHGA10 PCDHGA5 PCDHGA6 PCDHGA8 PCDHGB6 PCDHGC3 PDGFA PDGFB PDGFC PECAM1 PLAU PPIA PRNP PROS1 PSAP PTN PTPRC PTPRM PTPRS PVR RARRES2 SDC2 SEMA3B SEMA3C SEMA3D SEMA3E SEMA4D SEMA5A SEMA5B SEMA6A SEMA6B SEMA6D SLIT1 SLIT2 SLITRK1 SLITRK2 SLITRK3 SLITRK4 SLITRK5 SPP1 TENM1 TENM2 TENM3 TENM4 TGFA TGFB1 TGFB2 TGFB3 THBS1 THBS2 THBS4 THY1 TNC TNR TNXB TUB UNC5A VEGFA VEGFB VSIR WNT2B WNT4 WNT5A WNT5B WNT6

Column: 12974_2026_3976_MOESM5_ESM.xlsx-all-significant-ligand-receptor-receptor
Genes (167): ADGRA2 ADGRB1 ADGRB3 ADGRE2 ADGRG1 ADGRG6 ADGRL1 ADGRL2 ADGRL3 ADORA1 ALK AXL BSG C3AR1 C5AR1 CADM1 CADM3 CADM4 CALCRL CD22 CD226 CD4 CD44 CD47 CD74 CD96 CD99 CD99L2 CDH11 CDH2 CDH4 CDH5 CLDN11 CLSTN1 CLSTN2 CLSTN3 CMKLR1 CNTN2 CSF1R CXCR4 DAG1 DCC DSCAM EDNRB EGFR ENTPD1 EPB41L1 EPHA3 EPHA5 EPHA7 EPHB1 EPHB2 ERBB3 ERBB4 F11R FGFR1 FGFR2 FGFR3 FGFR4 FLRT1 FLRT2 FLRT3 FLT1 FPR1 FPR3 FZD2 FZD3 FZD6 GJA1 GPR19 GPR37 GPR37L1 HAVCR2 IGF1R IGSF11 ITGAL JAG1 JAM2 JAM3 KIT KLRC2 KLRK1 LILRB1 LILRB3 LILRB4 LRRTM1 LRRTM2 LRRTM3 LRRTM4 MAG MCAM MERTK MET MPZL1 MRC1 NCAM1 NCAM2 NECTIN1 NECTIN3 NEGR1 NLGN1 NLGN2 NLGN3 NOTCH1 NOTCH2 NRCAM NTNG1 NTNG2 NTRK1 NTRK2 NTRK3 OCLN P4HB PCDHA10 PCDHA4 PCDHA5 PCDHA9 PCDHB12 PCDHB14 PCDHB16 PCDHB4 PCDHGA1 PCDHGA10 PCDHGA5 PCDHGA6 PCDHGA8 PCDHGB6 PCDHGC3 PDGFRA PDGFRB PECAM1 PILRA PILRB PLAUR PLXNA1 PLXNA2 PLXNA3 PLXNA4 PLXNB1 PLXNB2 PLXND1 PTPRC PTPRD PTPRF PTPRM PTPRS PTPRZ1 PVR ROBO1 ROBO2 SDC2 SDC3 SDC4 SORL1 SORT1 SPN SV2A TEK TLR4 TMIGD3 TNFRSF21 TYRO3 UNC5A UNC5B UNC5C UNC5D VCAM1

Column: 12974_2026_3976_MOESM6_ESM.xlsx-Outgoing_Pathways-Cosmx_2
Genes (11): APLNR CD6 F11R FN1 IAPP MAG NCAM1 PECAM1 PSAP PTN VTN

Column: 12974_2026_3976_MOESM6_ESM.xlsx-Incoming_Pathways-LPC_5_3
Genes (14): EGF FN1 HGF IGF1 IL1A KIT NAMPT SEMA3F SIRPA SPP1 THBS1 TNFSF12 VEGFA VWF

Column: 12974_2026_3976_MOESM6_ESM.xlsx-Incoming_Pathways-LPC_10_4
Genes (7): EGF F11R IGF1 KIT PROS1 SEMA3F SPP1
